Source: Rummagene, which extracts columns of genes from supplementary tables. Genes are given as human symbols even where the study used another organism, and not in the table's order.

Genes (9): SLC7A11 HTRA3 AKR1C2 AKR1C1 ALPP CA9 HMOX1 A2M ALPI
Column: molecules-24-03851.nxml--Gene_Name
Caption: to confirm the RNA-seq result. The full primer list is shown in Supplementary and **Table 3**  The primers used for real-time PCR analysisGAPDH (HUMAN)LATS2YAP1AJUBAFAT4STK3

Genes (5): YAP1 AJUBA STK3 FAT4 LATS2
Column: molecules-24-03851.nxml--Gene
Caption: to confirm the RNA-seq result. The full primer list is shown in Supplementary and **Table 3**  The primers used for real-time PCR analysisGAPDH (HUMAN)LATS2YAP1AJUBAFAT4STK3

Paper: PMC6864528
